Paper: PMC3350576
Gene lists read by software from the paper's tables and supplementary files (Rummagene). Names were converted to human gene symbols, whatever the organism studied; row order is not kept.

Column: nihms359279.nxml--Candidate_Gene
Caption: contributing mutations based on the deleteriousness of the mutations, functional evidence, or previous studies (**Table 1**)  Top de novo ASD risk contributing mutations*ABCA2ADCY5ADNPAP3B2ARID1BBRSK2BRWD1CACNA1DCACNA1ECDC42BPBCDH5CHD3CHD7CHD8CNOT4CTNNB1CUL3CUL5DYRK1AEHD2FBXO10GPS1GRINL1AHDGFRP2HDLBPKATNAL2MBD5MDM2MLL3NLGN1NOTCH3NR4A2NTNG1OPRL1PCDHB4PDCD1PSEN1PTENPTPRKRGMARPS6KA3RUVBL1SESN2SETBP1SETD2TBL1XR1TBR1TNKSTSC2TSPAN17UBE3CUBR3USP15ZBTB41ZNF420Candidate GeneCHRNA7CNTNAP4CTNND1EHMT1TBX6
Genes (59): ABCA2, ADCY5, ADNP, AP3B2, ARID1B, BRSK2, BRWD1, CACNA1D, CACNA1E, CDC42BPB, CDH5, CHD3, CHD7, CHD8, CHRNA7, CNOT4, CNTNAP4, CTNNB1, CTNND1, CUL3, CUL5, DYRK1A, EHD2, EHMT1, FBXO10, GPS1, HDGFL2, HDLBP, KATNAL2, KMT2C, MBD5, MDM2, NLGN1, NOTCH3, NR4A2, NTNG1, OPRL1, PCDHB4, PDCD1, PSEN1, PTEN, PTPRK, RGMA, RPS6KA3, RUVBL1, SESN2, SETBP1, SETD2, TBL1XR1, TBR1, TBX6, TNKS, TSC2, TSPAN17, UBE3C, UBR3, USP15, ZBTB41, ZNF420

Column: NIHMS359279-supplement-3.xls-Supplementary_Table_3-Gene_SeaSeq
Genes (238): ABCA2, ACLY, ACP2, ADCY5, ADGRG5, ADNP, AMY2B, AP3B2, APAF1, APLF, ARHGEF10L, ARID1B, ARMC9, ARNT, ASAH2, BLTP2, BMP1, BRSK2, BRWD1, BSPRY, C15orf62, C3orf38, CACNA1A, CACNA1D, CACNA1E, CACNA2D2, CD72, CDC42BPB, CDH5, CDHR5, CDON, CELA1, CEP350, CHD3, CHD7, CHD8, CISH, CNOT1, CNOT3, CNOT4, CNST, COL12A1, COL25A1, CTNNB1, CUBN, CUL3, CUL5, DBR1, DDI2, DDR2, DDX20, DENND10, DEPDC7, DET1, DGCR8, DNAH17, DNAH5, DNAJB9, DPP4, DUS1L, DYRK1A, EFCAB8, EHD2, EIF3G, EIF4G1, ERV3-1, ETFB, ETFBKMT, FAF2, FBXO10, FBXW9, FRYL, GAD1, GJA10, GLMN, GMFG, GNA11, GNL3L, GPR146, GPS1, GRIN3B, GSAP, GSE1, H2AZ2, HDGFL2, HDLBP, HLTF, HNRNPF, HSPB2, HTATIP2, INCENP, INPP5B, IQGAP2, IRF2BPL, ISLR2, ITGA2, ITGB3, KALRN, KATNAL2, KIAA0319, KMT2C, KRABD3, KRT80, L1TD1, LAMB2, LIPE, LRP1, LRRC8B, LRRK1, LTN1, MAP4, MBD5, MCAM, MDM2, MEGF11, MKI67, MSANTD3, MSH6, MST1R, MUC16, MYBBP1A, MYH10, MYO7B, NAA40, NACA, NAV2, NAXD, NDST4, NLGN1, NOLC1, NOTCH3, NR4A2, NTNG1, NUP133, OPLAH, OPRL1, OR10Z1, OR11L1, OR2D2, PACS2, PAEP, PAQR4, PBRM1, PCDHB4, PCNX1, PDCD1, PDIA6, PGD, PHF19, PITPNM3, PKD1L3, PLEKHA8, PLXDC1, PNPLA7, POLQ, POLRMT, PRKCA, PSEN1, PSMG4, PTEN, PTGES, PTGR1, PTPRK, RFX8, RGMA, RGS22, RIMS2, RNF123, ROCK1, RPS6KA3, RUVBL1, RYR1, SAFB, SBF1, SCHIP1, SCYL1, SESN2, SETBP1, SETD2, SFPQ, SGSM3, SH2D3C, SLC17A6, SLC22A9, SLC34A3, SLC40A1, SLC7A7, SLC9A1, SLCO1C1, SP7, SPATA6L, SPMIP8, SRBD1, SRPRA, SRRM2, ST3GAL3, STARD9, STIL, STK36, SYNRG, TAS2R10, TATDN2, TBL1XR1, TBR1, TCF4, TIPIN, TMC4, TMPRSS2, TNKS, TRAPPC8, TREH, TRIO, TRPM5, TSC2, TSNARE1, TSPAN17, TSR2, TTC28, TTC39A, TTN, UBE3C, UBR3, UGGT1, UIMC1, USP15, VKORC1L1, VPS39, VWCE, WNT5A, YTHDC2, ZBED2, ZBED4, ZBTB41, ZC3H12B, ZFYVE9, ZMYND8, ZNF420, ZNF644

Column: NIHMS359279-supplement-3.xls-Supplementary_Table_3-Refseq_Symbol
Genes (238): ABCA2, ACLY, ACP2, ADCY5, ADGRG5, ADNP, AMY2B, AP3B2, APAF1, APLF, ARHGEF10L, ARID1B, ARMC9, ARNT, ASAH2, BLTP2, BMP1, BRSK2, BRWD1, BSPRY, C15orf62, C3orf38, CACNA1A, CACNA1D, CACNA1E, CACNA2D2, CD72, CDC42BPB, CDH5, CDHR5, CDON, CELA1, CEP350, CHD3, CHD7, CHD8, CISH, CNOT1, CNOT3, CNOT4, CNST, COL12A1, COL25A1, CTNNB1, CUBN, CUL3, CUL5, DBR1, DDI2, DDR2, DDX20, DENND10, DEPDC7, DET1, DGCR8, DNAH17, DNAH5, DNAJB9, DPP4, DUS1L, DYRK1A, EHD2, EIF3G, EIF4G1, ERV3-1, ETFB, ETFBKMT, FAF2, FBXO10, FBXW9, FRYL, GAD1, GJA10, GLMN, GMFG, GNA11, GNL3L, GPR146, GPS1, GRIN3B, GSAP, GSE1, H2AZ2, HDGFL2, HDLBP, HLTF, HNRNPF, HSPB2, HTATIP2, INCENP, INPP5B, IQGAP2, IRF2BPL, ISLR2, ITGA2, ITGB3, KALRN, KATNAL2, KIAA0319, KMT2C, KRABD3, KRT80, L1TD1, LAMB2, LIPE, LRP1, LRRC8B, LRRK1, LTN1, MAP4, MBD5, MCAM, MDM2, MEGF11, MKI67, MSANTD3, MSH6, MST1R, MUC16, MYBBP1A, MYH10, MYO7B, NAA40, NACA, NAV2, NAXD, NDST4, NLGN1, NOLC1, NOTCH3, NR4A2, NTNG1, NUP133, OPLAH, OPRL1, OR10Z1, OR11L1, OR2D2, PACS2, PAEP, PAQR4, PBRM1, PCDHB4, PCNX1, PDCD1, PDIA6, PGD, PHF19, PITPNM3, PKD1L3, PLEKHA8, PLXDC1, PNPLA7, POLQ, POLR2M, POLRMT, PRKCA, PSEN1, PSMG4, PTEN, PTGES, PTGR1, PTPRK, RFX8, RGMA, RGS22, RIMS2, RNF123, ROCK1, RPS6KA3, RUVBL1, RYR1, SAFB, SBF1, SCHIP1, SCYL1, SESN2, SETBP1, SETD2, SFPQ, SGSM3, SH2D3C, SLC17A6, SLC22A9, SLC34A3, SLC40A1, SLC7A7, SLC9A1, SLCO1C1, SP7, SPATA6L, SPMIP8, SRBD1, SRPRA, SRRM2, ST3GAL3, STARD9, STIL, STK36, SYNRG, TAS2R10, TATDN2, TBL1XR1, TBR1, TCF4, TIPIN, TMC4, TMPRSS2, TNKS, TRAPPC8, TREH, TRIO, TRPM5, TSC2, TSNARE1, TSPAN17, TSR2, TTC28, TTC39A, TTN, UBE3C, UBR3, UGGT1, UIMC1, USP15, VKORC1L1, VPS39, VWCE, WNT5A, YTHDC2, ZBED2, ZBED4, ZBTB41, ZC3H12B, ZFYVE9, ZMYND8, ZNF420, ZNF644

Column: NIHMS359279-supplement-3.xls-Supplementary_Table_5-Gene_SeaSeq; NIHMS359279-supplement-3.xls-Supplementary_Table_5-Refseq_Symbol
Genes (68): AFF4, AGBL5, AK1, AMIGO2, ANKRD26, ARHGAP15, ARID3B, ATP1A3, BYSL, CBLN3, CCDC15, CHST5, CPM, CRIP3, DCLRE1C, DCX, DGKH, DHCR7, DHX37, ENOX2, EP300, EPHB6, FOXP1, GPR139, GRIN2B, HIPK1, IL1R2, INSYN2A, ITGB3, KIF16B, KIF4A, KIFC2, LAMC3, LARGE2, MACC1, MAML3, MAP9, MAPK8, MED16, MKNK2, MOB3C, NAA40, NRF1, PCSK7, PIK3CG, PLCD1, RAD17, RBMS3, SCN1A, SEMA3F, SERPINC1, SIN3A, SLC30A5, SRRM5, STARD8, SYNE1, TGM3, TLK2, TMEM218, TRIM9, TTN, XIRP1, XRCC5, ZFYVE26, ZNF133, ZNF384, ZNF780A, ZYG11A
